Paper: PMC4141484
Source: Rummagene, which extracts columns of genes from supplementary tables. Genes are given as human symbols even where the study used another organism, and not in the table's order.

Column: v1.xml-Table_1-Gene_Symbol
Genes (14): HMGCS1, IDI1, LDLR, LIPG, LSS, MSMO1, MVD, MVK, NSDHL, SCD, SLC25A1, SQLE, TM7SF2, TMEM97
